Gene lists read by software from the paper's tables and supplementary files (Rummagene). Names were converted to human gene symbols, whatever the organism studied; row order is not kept.

Genes (5): F5 HFE HLA-DOB SLC17A1 TERT
Column: 12864_2025_12239_MOESM1_ESM.docx-4-Mapped_Gene

Genes (5): AGER F5 HLA-DOB RNF5 TERT
Column: 12864_2025_12239_MOESM1_ESM.docx-5-Mapped_Gene

Paper: PMC12817677
